Paper: PMC3620385
Gene lists read by software from the paper's tables and supplementary files (Rummagene). Names were converted to human gene symbols, whatever the organism studied; row order is not kept.

Column: pone.0061231.pdf-0-Gene_Symbol
Genes (15): MAB21L2, F2RL2, PAMR1, SPRR2B, LAMC2, PAX3, TSPAN2, COMP, IL1A, FCGR3A, IGF2BP1, CCL18, LAMB3, PHEX, CCL21

Column: pone.0061231.pdf-1-Unnamed_0
Genes (6): CCL21, IGF2BP1, IL6, ADAMTSL3, LAMC2, LRRTM1
